Gene lists read by software from the paper's tables and supplementary files (Rummagene). Names were converted to human gene symbols, whatever the organism studied; row order is not kept.

Genes (16): CD8A, CXCR3, NCR3, BTLA, PTPRC, ITGAE, ICOS, CD160, KLRG1, CCR6, CCR7, CD19, ENTPD1, KLRB1, CD4, TIGIT
Column: 41467_2021_22164_MOESM11_ESM.xlsx-Sup_Table_8-Supplementary_Table_8_List_of_antibodies_used_for_flow_cytometry
Caption: on the antibodies used for flow cytometry and sorting is available in Supplementary Data **8**  Supplementary Data 8

Genes (23): TIGIT, KLRB1, ENTPD1, PTPRC, CLEC4C, IL7R, CD34, CD19, PTGDR2, KIT, NCAM1, CCR4, CD14, TNFRSF25, ITGAE, CD4, TREM1, THBD, SDC1, KLRD1, CCR6, CD27, CD226
Column: 41467_2021_22164_MOESM12_ESM.xlsx-Sup_Table_9-Supplementary_Table_9_List_of_antibodies_used_for_CyTOF
Caption: All antibodies information is available in Supplementary Data **9**  Supplementary Data 9

Paper: PMC7997960
